Paper: PMC6556898
Source: Rummagene, which extracts columns of genes from supplementary tables. Genes are given as human symbols even where the study used another organism, and not in the table's order.

Column: v1.xml-Table_1-Groups
Genes (7): PRB3, GPANK1, CYREN, MSH5, CLIC1, BAG6, C6orf47
